Paper: PMC3998192
Gene lists read by software from the paper's tables and supplementary files (Rummagene). Names were converted to human gene symbols, whatever the organism studied; row order is not kept.

Column: 1471-2164-15-226-S3.doc-0-Gene_name
Caption: RNA used for RNA-seq. Superscript II reverse transcriptase (Invitrogen, Carlsbad, CA) synthesized first-strand cDNA. Primer**3**  Additional file 3: Table S2PCR primers for qRT-PCR validation of 11 differentially expressed genes between the mammary gland of two cows with high milk protein and fat percentage and two cows with low protein and fat percentage  Click here for file
Genes (11): CHAC1 DDIT3 SESN2 ACTB ARID1B ATF3 TRIB3 PTHLH ZC3H14 SAA1 GAPDH

Column: 1471-2164-15-226.pdf-8-Transcript
Genes (27): CDKN1A TRIB3 ARID1B KRT24 ZC3H14 P4HA2 BMX EIF4G3 C4BPA PTHLH SLC25A38 ATF3 GARIN4 VEGFA FCAMR SESN2 SAA1 H2AC6 CHAC1 RPL23A CDH16 HSPD1 THBS4 NR4A1 MROH2B DDIT3 DNER
